Gene lists read by software from the paper's tables and supplementary files (Rummagene). Names were converted to human gene symbols, whatever the organism studied; row order is not kept.

Genes (10): PC, PCSK5, PCSK7, PI3, PRTN3, RB1, SERPINA4, SERPINB1, SERPINB5, STMN4
Column: 41598_2025_Article_92352.nxml-Table_1-Dim

Paper: PMC11965373
